Source: Rummagene, which extracts columns of genes from supplementary tables. Genes are given as human symbols even where the study used another organism, and not in the table's order.

Genes (914): MAP4K2, ZDHHC16, SNAP29, TBC1D8, KLF5, PIGR, UCP2, TELO2, KDM1A, TBC1D3L, MARF1, HCFC1R1, TIMM10B, USP16, EFCAB10, RPS27, SDE2, STARD13, PRKCE, PC, TMEM268, COX6B2, CORO2B, ATP2B2, SYT14, ELOVL6, CASP7, PLEKHG4B, ROGDI, SIRAL2, CLPX, ADCK5, BMI1, GTPBP4, PELO, MYOC, SLC23A1, FOXO6, RGCC, DYNLT5, FBXL17, GPHRB, SFTPD, AAAS, MTTP, MTHFD2, ODAD1, PTK7, DAD1, SASH1, IFITM3, CFB, MAP6, H4C5, PDLIM7, ULK4, BMP7, CCNG1, FHL2, IL1A, IQCN, CSTA, ZNF597, POLD1, PRR18, ZFP37, CCDC157, SEMA6A, PTER, BAG5, ZDBF2, SGCD, SPATC1L, JUND, SOBP, ZBTB8B, RSPH3, NMD3, WDR43, VCAN, TBC1D10C, DENND2B, SHISA4, NRM, GALT, REEP2, PPP1CB, NUPR2, IL19, F3, HTRA3, TLR5, TNFSF15, PRR13, NFATC2, AKAP7, LIMD1, GSTT2B, TMEM117, MST1, TSLIG3C, RAB11FIP1, MVB12B, HTRA1, B3GNT9, NOXA1, GLA, TUBB4A, PPP2R2C, ZNF12, SNTN, SECTM1, MAPRE2, SYNDIG1L, ARHGEF38, ZNF513, LTBP4, APOL6, ARMH1, KLF2, INSIG1, CDHR3, ALKBH8, ALDH1A1, ZNF551, LGI2, CFAP74, EPHX3, ARL6IP6, ANKRD13D, ABHD17A, PCDHA1, STEAP2, PIDD1, DTWD2, C1orf216, POMT2, CPNE3, ZNF169, NANP, COL10A1, NR1D2, PEA15, IL4R, LRRC45, NFE2L2, PRKG2, DHRS1, PRDM1, TEAD4, PLG, AKAP3, ZNF253, FAM156A, PHYH, NAMPT, PCDHGB2, LRRC49, ZNF800, INO80, RAB3IL1, CHRM4, NAV2, ALDH3B2, FOSL2, ZNF805, TNIP1, STOML3, SLITRK4, CD74, MAP3K2, AP3S2, GDF7, IFIT5, NBPF8, KBTBD11, MAMDC2, CRTC1, OR1M1, GARS1, GBP2, SEC23IP, SH3GL3, TGFBR3, IARS1, PACSIN1, TRAF3, CA11, EEIG1, CYS1, ITIH2, MYEOV, ARF5, OSMR, ROR1, EPM2A, ZBTB21, TNS1, DYRK2, PPP4R3B, EPHB6, DPP4, CFAP52, B3GALNT1, TNS3, NDN, DPYSL3, PHOX2A, PDE11A, DTX3L, HLA-DRA, MRC2, NOC3L, HRH1, ZBTB6, PLAAT2, METTL26, ZDHHC18, LOC102723996, MEGF6, SGPP2, SH3RF1, TAF1, METTL14, PRKCZ, MRPL23, CLSTN3, KLHL5, ZNF556, ZNF19, EPB41L1, SLC39A9, FAM117A, ATAD3C, HIF1A, MICAL2, EPHA1, SLC39A8, SUPV3L1, COLEC12, DLG4, RNF24, CFAP95, CEBPG, LARS1, ELF4, MID2, STEAP4, LRATD2, POFUT1, LAMB4, ALDH3B1, PNMA6A, RNPEP, SCAMP5, GDPD3, PLXDC2, PDGFRL, PLA2G2C, NCK1, GPSM3, HES1, PIK3R6, SACK1A, STPG3, CHI3L1, HMCN1, ARID3B, SUSD6, CIMAP1B, WDR3, FAM161B, CRTAC1, FUT2, TIGD6, PNKP, ROBO2, SLC75A1, PRMT1, POU2AF1, ZSWIM5, GCLM, PTDSS2, LNP1, SP2, KLK6, CDV3, ZNF275, BAX, LYNX1-SLURP2, MCPH1, IFIH1, CIBAR2, MIA2, ESRRB, TSEN54, CPSF2, SRGAP2C, PRMT2IP, ZBED3, RUMY3, ZCWPW1, VNN1, PLAG1, CDC42EP5, CTAG2, MPZL2, TENT5C, TMEM132A, NOLC1, SFMBT1, TDRD9, RAB5A, KCNE3, RCAN1, PRIMA1, TRAPPC1, RUFY3, KCTD15, UTP25, TMEM79, TFEB, SRD5A2, SUSD2, TXNRD2, L3HYPDH, ADM5, SERP2, PYGO1, KIAA0513, ETS1, EIF2S2, PHLDA2, COX7A1, LOX, HLA-A, CIMIP2B, TRIM55, IL20RB, TRIM17, CYP2C18, CFAP100, STAT5A, LYPLAL1, TMEM39B, ASS1, FAM81B, AR, RIN2, RCN2, CACNA2D3, NFKB1, MOGS, RGS16, MXD3, SEMA6D, CHIT1, LDLRAD4, PRRT3, FGFR4, ZNF829, QRSL1, JPH2, STOX1, TENT5B, GAREM1, SLFN5, PRICKLE1, MAPK15, INPP5B, HLA-E, KCNIP1, ADAMTSL5, CORO1A, RNF6, MARCHF10, MEST, CRTC3, FADS2, FLYWCH1, PCSK4, MISP3, HINT3, TBKBP1, EXTL2, LYN, DDX21, NLRC5, SPG7, SPACA6, TPD52, POGLUT2, CADM2, PTPRU, KLK1, RECQL4, MIMS2, FCF1, AQP6, TMEM200A, ZNF883, HSPA1A, KIAA1549L, SYNCRIP, SEMA3C, TAF8, IFNAR1, CEP192, SLC16A12, FSCN1, C2CD4A, GPC6, ST3GAL1, APOL1, ZNF732, ST6GAL1, MEOX1, SCNN1B, ZNF219, DKK1, TMEM106A, NIFK, GCNT2, MMP17, LAMTOR4, PLEKHO1, FBLN5, HEXIM1, ZPR1, VASH2, GJB6, FSTL4, CALB1, ETV3, CCL2, SFRP5, SNRPA, GCAT, USP1, WRAP73, MVD, TUBB2A, DRC5, STAG1, CRYBB2, LDLRAD3, PLEKHB1, FBXL2, URB1, COL1A1, CHST6, EMC9, DDX39A, GRPEL2, RBBP8NL, BTN3A2, GOLGA7B, H2AC20, ATF5, CHTF18, TSTD1, TMEM51, LZTS1, REX1BD, ITPRIPL2, SLC27A5, C6, HLA-DPB1, FBN2, RAB14, YARS1, NIPAL2, GFPT2, PCGF5, SEMA6C, ASB13, GUCY1B1, ANKEF1, WDR97, WNK2, SEMA3G, ETV1, PTN, SLC34A2, AKNA, IFNAR2, STAT3, TMEM213, B2M, ORMDL2, EIF2AK2, TBL1XR1, ITGB6, NME3, KCNC4, EIF2S3, KPNA4, TP53I3, SH3BP4, IL33, C22orf23, BCAS3, POMZP3, ARSK, CFAP161, TACC1, ITGA5, CISH, DENND1B, ELP3, DNAH10, GBP4, RNASEH1, CACNB4, TMEM35A, TTC39A, PCGF3, SIDT2, TRIP13, ZDHHC8, COL9A3, OGDHL, PTGER2, JADE1, PDZK1IP1, LRP4, FKBP2, HMGA2, TLL2, CCDC28B, RGL1, ZIK1, ZXDB, VAPA, TAC1, STARD9, TMED9, MMP10, DDR2, EVA1B, GSTZ1, BLTP3A, CIITA, C3, HSPA12B, PRSS2, EPAS1, CD70, ZC3H12C, WWC1, UBXN11, XPOT, PUS3, HLF, PDP1, EDDM3B, FTCD, COA7, C19orf81, KLKB1, TM7SF2, CAMK2B, ITSN2, HSDL1, SLC28A3, DOC2B, AHR, C1S, FOXN3, SPATS2, CD69, ZNF146, NEIL2, MYCN, POLR1B, SV2A, S100A4, PLXNA2, B9D1, BAMBI, TLCD2, UBXN10, RGS22, AGA, SMCR8, PDE3A, PRKN, HOATZ, SLITRK2, STOM, MRPL41, TPCN2, CKS2, PSD3, DCAF15, SP110, GRK3, IP6K2, MRPL15, MPP2, RSL1D1, SSPN, TRIM44, HP, ZNF740, RPS6KA6, BTC, PLAA, ASPG, RXRG, PTP4A2, GGH, PITRM1, NEK3, DCBLD2, HSD11B1L, SLC68A1, UFSP2, PTGS1, PCDHGB4, SERPINA6, TNFRSF9, GJB2, IL13RA1, LONRF2, XRCC1, GLRX2, MYL6B, ADGRF5, SELENOW, DCLRE1B, CAB39, PIF1, PLEKHG1, HDAC1, GIGYF1, UGP2, COMMD6, GPC1, ZNF444, CLEC11A, TIGD7, SLC15A3, CCDC24, GCNT4, CCDC81, ZNF391, KLK7, CD320, PCDHB8, EXOC8, NAT14, PRUNE2, TC2N, GLIS3, CCNB1, ADAMTS14, FNDC11, CCDC78, CYP26B1, GIMAP2, LYPD6B, LRRFIP2, PRSS1, LRRC36, CYP2D6, CERS1, ABCA1, PHGDH, EIF3J, RAB6A, S100A2, GEMIN7, SLC26A6, CDKN1C, WNT4, CSMD1, ZNF644, DCAF16, ARK2C, TULP2, WASL, RBBP8, MIGA2, HMMR, TP53, ZNF468, RGPD5, TRIM9, GFOD1, VMO1, CLIC4, FAAP20, DHRS9, CFAP299, TARS1, SMTN, IFITM1, GATA2, NPR2, PPM1L, CYP4Z1, PPARGC1A, SPMIP3, KMT5C, CCDC170, NYAP2, KICS2, SCG5, TEKT4, HLA-DPA1, TRIM29, SNRNP25, IMPACT, TEDC1, OSR2, CNTNAP3, THAP5, IGFBP5, DIPK1B, ZNF566, XIAP, UTP23, CNTROB, HIVEP1, CD44, ZFP14, NT5DC2, BLACAT1, ISYNA1, MEAF6, TOGARAM2, C6orf163, ALDH3A1, SPON1, PAAF1, PPARGC1B, FAM89A, TYMP, TCIM, TMEM9, PDE4B, RHPN1, IFT38, HIF3A, MARVELD1, RGL2, OR2W3, MEIOC, VPS37A, BNC2, GBA3, CFAP53, ATP8B2, ZBTB48, MIF, SH2D4A, SLC2A12, TOP1, SLC25A1, PACC1, CHFR, TMSB10, SLC30A1, DHCR7, CHRNA1, DNPEP, BDKRB2, FRZB, HHLA2, ZNF572, PPP1R16B, CCR9, PDIK1L, PLXNA4, MACROD2, ADORA2B, PID1, LRRC17, STX12, SFXN3, ICAM1, CAVIN4, ATP9A, EPRS1, FAM131B, CCDC6, BIRC3, SNX29, PNPT1, SH3YL1, NARS1, SHKBP1, BACH1, RRP15, HEATR1, ANKRD1, TPBGL, CCDC187, PPP1R3B, LRRC18, EFHB, ALOX5AP, PTK2B, PLEKHG7, SV2B, HSD17B11, TMEM192, C22orf15, XDH, C8orf33, P3H1, LPCAT1, ERP27, SGSM3, TWF1, HOXD8, FIGN, TBC1D16, CRISP3, STEAP3, SIGLEC15, SPATA22, CPT1C, IL17RB, CRELD1, METTL16, FREM3, MR1, PITPNM2, BBS2, CTSL, PYY, CTAGE15, TRIM62, PFKFB3, PCSK6, PROSER1, KIF3C, LRRN2, AIRIM, SLC44A3, ZDHHC12, KCNK5, CD24, ABCA12, KLHL17, CS, THSD7B, PRMT2, TRERF1, CDC42EP1, ZNF205, CLASRP, HSPA1B, LYSET, PSPH, TMA7, NPIPA7, AFAP1, ACP5, GRHPR, PEX11G, CERS4, NYNRIN, FUT4, AKR1C2, P2RX7, FES, SPPL2A, UBE2S, FABP5, BHLHE41, CFAP97, FHOD1, MOSPD3, FBXO32, ARHGEF19, CHST15, GOT1, DNAJB13, TMEM140, CLIC3, C1orf226, KLHL11, CTSC, AARS1, CLDND2, WDR12, GCC1, GNAS, NWD1, HAPSTR1, PLA2G3, PARP4, RELB, ELOF1, CFLAR, CATSPERD, BDH1, STX10, TNC, RRAS, SLC60A1, IFRD1, FBLN2, RUMY2, SPMIP6, CASP1, CLDN3, C11orf16, RASGRP1, STEAP1, KCNE1
Column: deaf113_supplementary_data_file_s1.xlsx-PB_vs_CB-P_PCOS_C_Control_B_baseline_E_E2_exposure_X_EPCX_exposure

Genes (920): TRIM9, CHIT1, CADM2, PLXDC2, CRTAC1, PDGFRL, CHST6, TMEM106A, GCLM, PDE11A, TMEM51, SLC15A3, BACH1, IL1A, DDX39A, CATSPERD, IL17RB, JADE1, CORO2B, IFNAR2, ABCA12, GIMAP2, PFKFB3, ELOVL6, GPSM3, CEBPG, CTSC, C1S, ARID3B, ACP5, SH2D4A, CTAGE15, ZNF169, CAB39, MOSPD3, HTRA1, COA7, MYEOV, CD69, DAD1, BAMBI, TOGARAM2, CYP2C18, ARHGEF38, IFITM1, KCNC4, SEMA6D, ZDHHC18, UBE2S, LZTS1, PNPT1, FGFR4, SIGLEC15, EIF3J, SLC60A1, ITGA5, PEX11G, PLG, ZNF572, UTP25, TUBB2A, RNASEH1, ICAM1, NBPF8, MYL6B, CAMK2B, IARS1, SLC30A1, HDAC1, BBS2, TMEM39B, PIDD1, P3H1, SCNN1B, DYRK2, METTL14, GUCY1B1, CCNG1, JUND, PCSK6, MEIOC, CASP1, DHCR7, ASB13, VMO1, NDN, ARF5, CD44, RGS22, ZNF391, CCDC24, B3GALNT1, KLK7, SLC68A1, GFOD1, NIFK, APOL6, SHKBP1, DDR2, SYT14, MMP10, CORO1A, PTGS1, SRD5A2, AHR, MEST, VCAN, SFTPD, NMD3, SLC23A1, MRPL41, PYGO1, HSPA12B, CSMD1, PRR13, RNF6, GATA2, RNPEP, BDKRB2, TBC1D16, CPNE3, RRAS, SOD2, SH3BP4, ADAMTS14, TAF8, WASL, ODAD1, KCNIP1, PLEKHB1, SGCD, CD320, SLC28A3, NRM, IFT38, PCDHB8, STOX1, H2AC20, SV2A, TPCN2, ERP27, ITIH2, CA11, HEATR1, BAX, LDLRAD4, STEAP1, TEKT4, TNS3, SH3YL1, TAC1, ST6GAL1, STOML3, TMEM9, NFATC2, PHLDA2, KCNE3, ANKEF1, SPMIP3, ZNF883, MRC2, LOC102724197, CYP2D6, HIF3A, PLAA, SNRPA, KCNE1, KLHL17, MT-CO2, SASH1, EPB41L1, IL13RA1, ARK2C, HMCN1, HAPSTR1, PPP1CB, RRP15, CLEC11A, NAV2, CHRM4, METTL26, NFKB1, KLHL11, NT5DC2, VNN1, MOGS, TGFBR3, SIDT2, DKK1, TRIM17, SH3GL3, MIGA2, EPHB6, FOXN3, ZBED3, ATP9A, ALKBH8, TENT5C, LDLRAD3, EPRS1, UFSP2, KLK1, HHLA2, RIN2, FAM161B, FADS2, TACC1, ARHGEF19, GAREM1, APOL1, RUFY3, KIAA1549L, SIRAL2, COX7A1, CLDND2, B9D1, DTWD2, SPMIP6, NLRC5, PROSER1, ST3GAL1, SCG5, DNAH10, PRIMA1, STAG1, CFAP100, EPAS1, GBA3, DCAF15, CDHR3, NIPAL2, FRZB, FHOD1, ALDH1A1, STX10, HEXIM1, PRMT2, TOP1, CCNB1, TPBGL, COL10A1, STX12, TSLIG3C, EXTL2, COLEC12, DYNLT5, PYY, SLITRK4, PDP1, ORMDL2, BMP7, DHRS9, ARL6IP6, PNMA6A, HSPA1A, HSD11B1L, TIGD7, BTN3A2, MMP17, ADAMTSL5, NPIPA7, LRRC45, NYAP2, LNP1, ZNF146, AKNA, ELOF1, FHL2, CRISP3, TBC1D10C, DPYSL3, CFLAR, LYNX1-SLURP2, POMT2, HOXD8, FOSL2, DIPK1B, FES, TRIM62, MXD3, RPS27, CNTROB, ZNF468, WDR43, TRIM29, COX6B2, GOT1, ZBTB48, ZXDB, PPP1R16B, HP, ZC3H12C, PHGDH, RBBP8, IL20RB, SPATS2, SNX29, MEGF6, IFIH1, MAP3K2, ALDH3B1, CIMAP1B, SFXN3, ATP8B2, PRR18, TFEB, KLK6, ALOX5AP, MIF, IL19, TIGD6, IMPACT, SEC23IP, CHTF18, RBBP8NL, STARD9, GPC1, TRAF3, PDLIM7, MICAL2, PTN, RUMY2, SERP2, PRRT3, GPHRB, UCP2, ZSWIM5, MACROD2, CISH, DCAF16, PRSS1, URB1, SLC27A5, ITPRIPL2, MAP4K2, ATP2B2, PDZK1IP1, FLYWCH1, FBXL2, CHST15, ULK4, LARS1, NEIL2, SMCR8, ADORA2B, TLR5, MEOX1, CRYBB2, PSPH, COL1A1, SNTN, ZNF551, ZNF253, CCDC6, ZFP14, ARMH1, MAPRE2, TNS1, TXNRD2, REX1BD, FAM131B, CCDC78, RHPN1, COMMD6, AAAS, WDR3, STEAP2, PRKG2, NWD1, FBN2, ZPR1, TUBB4A, SEMA6C, SNRNP25, PLA2G2C, STOM, PARP4, DPP4, TP53, HCFC1R1, MARVELD1, CSTA, ZDHHC12, FABP5, SPPL2A, CNTNAP3, SFMBT1, CLASRP, C6, KLF5, MARCHF10, GIGYF1, FNDC11, PELO, HRH1, ETV1, PPARGC1B, TBKBP1, AFAP1, DCLRE1B, PIGR, EEIG1, SLC44A3, GDPD3, HOATZ, EPHA1, BNC2, ZNF644, RELB, DOC2B, SEMA3G, SLC2A12, MCPH1, SUPV3L1, ITSN2, CCDC187, EIF2S2, ITGB6, FAM81B, SLC25A1, FSCN1, FBLN2, PPARGC1A, REEP2, CCDC81, CACNB4, TLCD2, C6orf163, BIRC3, KCNK5, POU2AF1, DRC5, CASP7, TMEM140, ADCK5, PTDSS2, DNAJB13, CYP4Z1, GSTT2B, PTK2B, NANP, CFAP97, GCNT4, SEMA3C, TEDC1, SFRP5, ZNF219, KMT5C, RAB3IL1, ASS1, GALT, FTCD, SLC16A12, SLITRK2, AQP6, GNAS, MEAF6, CYS1, TMEM200A, EFHB, PTGER2, GEMIN7, METTL16, KLHL5, SLC39A9, PHYH, LRP4, MAMDC2, LTBP4, BLTP3A, IFITM3, LRRN2, ALDH3A1, MAP6, RGPD5, HLF, GBP2, ZNF444, PID1, PLXNA2, BLACAT1, NUPR2, CDC42EP1, BMI1, EFCAB10, KBTBD11, RAB14, TRAPPC1, TMEM192, FBXL17, CRTC3, TULP2, TM7SF2, GLRX2, C1orf216, CRTC1, B3GNT9, CFB, PCGF5, F3, PCDHA1, CACNA2D3, CEP192, CCL2, PRICKLE1, ZNF275, CALB1, SACK1A, QRSL1, CIITA, TNFSF15, PACC1, YARS1, CPSF2, MYOC, PCSK4, PCDHGB4, ADM5, PLEKHG1, USP1, PDE4B, RAB5A, SLC75A1, CTAG2, PLA2G3, C1orf226, ROGDI, SP110, PLEKHG7, VAPA, CLIC3, BAG5, CFAP52, ADGRF5, XIAP, GPC6, KLKB1, PLEKHG4B, ZNF805, LYPD6B, IQCN, MPP2, AGA, NCK1, VPS37A, PRMT1, GSTZ1, ZNF829, SPATC1L, HLA-A, PLAG1, MVB12B, TENT5B, TAF1, MT-ATP6, MIMS2, HINT3, MTTP, NEK3, C8orf33, GGH, FAAP20, HIVEP1, ZNF12, EMC9, LYPLAL1, GLIS3, C19orf81, GJB6, ROR1, CS, ISYNA1, SLFN5, TIMM10B, TBC1D3L, HIF1A, LRRC18, XDH, LGI2, SUSD2, ZFP37, GCC1, KIF3C, GCNT2, CD70, RAB11FIP1, DCBLD2, CTSL, DLG4, FUT4, RAB6A, P2RX7, STEAP4, CLDN3, POLR1B, PDE3A, ZBTB21, ZCWPW1, EPM2A, CHRNA1, SNAP29, PPM1L, S100A4, SYNDIG1L, RGS16, POLD1, SEMA6A, TYMP, ALDH3B2, CERS1, RUMY3, INO80, WNK2, PRKN, SYNCRIP, KICS2, PTK7, ZNF19, HSD17B11, ABHD17A, TELO2, CCR9, PLAAT2, POGLUT2, GCAT, SSPN, XPOT, MPZL2, DENND1B, HSPA1B, PLEKHO1, DHRS1, FSTL4, ZNF513, SOBP, LRATD2, JPH2, AR, SHISA4, SUSD6, MYCN, SPACA6, PRSS2, TMEM213, RASGRP1, WWC1, PPP4R3B, VASH2, PRKCE, IL33, ZNF556, RPS6KA6, FAM117A, AIRIM, C22orf23, CHI3L1, LYSET, CCDC170, CD24, ZNF740, INSIG1, TMEM117, LONRF2, PSD3, TSEN54, SPATA22, TNFRSF9, MST1, RGL1, PIF1, HSDL1, KIAA0513, DNPEP, CFAP95, MRPL15, GFPT2, TARS1, STARD13, TRIM55, LPCAT1, ZBTB8B, SELENOW, SGSM3, KPNA4, ROBO2, PCDHGB2, POFUT1, RGCC, NME3, TMEM35A, WNT4, TBC1D8, COL9A3, NR1D2, HYDIN, IGFBP5, BCAS3, ZIK1, TMSB10, SCAMP5, HMGA2, L3HYPDH, NPR2, ZDHHC16, PITRM1, OSMR, ASPG, SMTN, LAMTOR4, EXOC8, CKS2, PITPNM2, HLA-DPB1, NAMPT, CPT1C, FUT2, TMED9, C3, DTX3L, SV2B, CCDC157, TCIM, HLA-E, UTP23, CCDC28B, AARS1, MISP3, ANKRD1, FIGN, PRKCZ, FAM89A, CLIC4, AKAP3, PUS3, EDDM3B, LOX, LRRC17, TEAD4, RXRG, TDRD9, PDIK1L, TTC39A, WDR12, GRK3, HLA-DPA1, SLC39A8, PEA15, C11orf16, NYNRIN, STAT5A, TWF1, GJB2, BDH1, RCAN1, CDC42EP5, PPP1R3B, RCN2, DENND2B, TRIM44, GRPEL2, IFIT5, STEAP3, ANKRD13D, PPP2R2C, MVD, FREM3, MRPL23, THSD7B, USP16, SRGAP2C, LYN, MTHFD2, EIF2S3, GRHPR, CFAP161, PRDM1, CD74, LRRFIP2, FOXO6, MAPK15, AKR1C2, CLPX, MARF1, TLL2, CFAP74, TPD52, TC2N, HLA-DRA, EIF2AK2, NAT14, SP2, UBXN11, KDM1A, CIBAR2, NFE2L2, RNF24, EPHX3, ZDHHC8, PLXNA4, IFNAR1, GOLGA7B, MR1, OSR2, FKBP2, CIMIP2B, H4C5, SERPINA6, CFAP53, KCTD15, CRELD1, SPON1, THAP5, SDE2, CHFR, MID2, PRUNE2, PTER, OGDHL, TNC, WRAP73, PIK3R6, LRRC49, PHOX2A, INPP5B, RSL1D1, LRRC36, GTPBP4, SLC34A2, RGL2, ZNF800, PRMT2IP, ZNF732, C22orf15, IFRD1, ZBTB6, NOC3L, GBP4, AP3S2, MIA2, ETS1, CDKN1C, SECTM1, CLSTN3, AKAP7, ELP3, GLA, TNIP1, RSPH3, RECQL4, IL4R, SLC26A6, GDF7, NOLC1, CAVIN4, NARS1, POMZP3, OR2W3, TBL1XR1, TRIP13, CYP26B1, FBLN5, PNKP, WDR97, TRERF1, IP6K2, TMA7, PAAF1, BHLHE41, CFAP299, PC, ABCA1, ETV3, DDX21, KLF2, SH3RF1, FCF1, MT-ND2, ZDBF2, TMEM79, PACSIN1, PCGF3, TMEM268, STAT3, TP53I3, HMMR, ATF5, CDV3, EVA1B, XRCC1, C2CD4A, ZNF597, ZNF566, ELF4, LAMB4, OR1M1, ESRRB, ATAD3C, STPG3, MT-CYB, UBXN10, FAM156A, B2M, TMEM132A, PTPRU, UGP2, CERS4, HTRA3, FBXO32, ARSK, LIMD1, SGPP2, SPG7, BTC, NOXA1, HES1, MT-CO1, PTP4A2, ZNF205, TSTD1, S100A2
Column: deaf113_supplementary_data_file_s1.xlsx-PB_vs_CB-Unnamed_6

Genes (996): NCALD, HMGA2, KLK14, WDR18, GDPD1, LAMA4, GDPD3, HSPA13, PCNX4, ABCC10, KRT15, CYP24A1, HEY2, PRMT2, TRIOBP, GRIP1, H1-2, ALKAL2, H2BC7, PLEKHG1, PTPN21, SLC7A2, ANKHD1-EIF4EBP3, MAST3, TTC38, CDKAL1, CDKN1B, ADD2, TLCD2, SHMT2, H2BC21, MAP2K6, PMS2, PHACTR1, RAB6A, ANKRD13D, CTNND2, TP53, CFAP141, ERO1B, RNPEP, EMCN, H2AC8, RPS6KA6, DEPTOR, SH3BGR, GCC1, MACROD2, TRIM17, VNN2, COXFA4L2, EAF1, TPD52, THAP2, KIAA2012, GFPT1, C17orf107, ATP6V1B2, GBP4, ADORA2B, IRAK2, CAMK2B, MVK, INCENP, DDIT3, ALDH2, ERVMER34-1, CDC42EP1, SMOX, PRR18, SET, MED19, ZNF740, CDC42SE2, PNMA6A, ETS2, HMCN1, LTF, FLAD1, BCL7B, GPR55, TIMM21, FBLN5, B3GALNT1, DOC2B, PRX, CMAS, CSNK1A1, ZNF157, FBXL17, LIPE, PTPRB, SMN1, PRSS33, SLC36A1, ABRAXAS2, EIF2S3, MVD, ADGRA2, CHAC1, PDPR, CRYL1, GINS1, ACVR2A, LONRF3, NFE2L2, FBXO28, ST6GAL1, COQ8A, GHR, AVPI1, TNC, ADRA2A, SLC29A2, NSDHL, AJUBA, MORN4, EIF2S2, SARS1, EIF1, PLEKHG4, RBM14, KLF2, UCHL1, RASGEF1A, EIF4H, PCDHGB7, TSPAN10, LPIN2, IFRD1, MEX3C, SUPV3L1, PASK, AREG, C16orf86, RAC3, LURAP1L, POLR3C, MOV10L1, PRKAR1B, TEP1, RPS6KA2, PCBP2, WDHD1, PLD6, CAPG, ALKBH2, SEMA3F, AMIGO2, KDM4A, SMKR1, DCBLD2, ATF5, PRMT2IP, ARHGAP28, RFXANK, GHRL, GSTM4, SERTAD2, BST1, TTLL6, IST1, ATF4, SULF2, SLC37A2, BLVRB, STKLD1, APLP1, TBC1D16, DDIT4, NTN3, H1-0, OSGIN1, SYNDIG1L, MXI1, DESI1, USH1C, CD55, PTP4A2, HOXC4, SGCD, PITPNC1, TMCC3, DPP4, ZNF420, ALPG, FIS1, COG5, C8orf33, TFF3, CBLL1, XKR4, THRA, CCN2, HSPA1A, ZNF566, SLC11A2, GLCE, PPP1R3B, RASL10B, BMP7, IFIT5, SEMA3E, APOL6, TLE2, POPDC1, MICAL3, SLC26A7, TINCR, GUCY1B1, HSPA8, DUSP12, LBH, ZNF319, CTH, ZNF331, MAEA, KLF5, PYGO1, ROR1, REEP1, ABCB8, CPE, CAPN13, NICOL1, FOSL2, IL20RB, BDH1, DGKH, PDE3A, BEX1, RHBDD1, C4BPB, GZF1, CACNA2D3, ALKBH8, FBF1, EIF4EBP1, PLIN5, TNFRSF11B, KMT5B, APOB, CNBP, KLF6, TCF12, HRAS, NFIL3, CD109, PLEKHO1, CNKSR2, ZBTB24, ZNF219, HSCB, SLC1A5, PRIMA1, PLEKHF1, SLC35F6, SMIM29, BMF, TSLP, PCDHGB4, H4C14, GASK1B, RCN1, TTC22, RBCK1, SLC16A13, POU6F1, TMTC1, CCDC198, GPM6A, ZNF215, TMPRSS13, INSIG1, RBP5, LAMP3, H2BC8, ENO4, FBXW4, OCA2, SFN, ABCG1, PSG9, CALCOCO2, PROS1, PDE4B, HS3ST1, FAM117B, LRRC45, DYDC2, P2RX4, KCNJ5, PSTK, AGPAT5, TBL1XR1, EPRS1, RAB32, SNRK, PRMT3, IDI1, EPB41L4A, CLCA4, KCTD12, EPAS1, CNOT2, ROBO3, PTER, LARP6, SPC24, SLFN5, LRR1, FANCB, HNF1B, ZNF773, CLIC4, NRP2, RUSC2, SLC34A2, ID1, PPP1R3C, XPOT, LARS1, HIF1A, SLC7A9, CRTC3, CYREN, JAM3, PDZK1IP1, GOLGA5, LRRC3B, IFITM2, TMEM268, APAF1, FSD2, ETHE1, TMEM40, ZBTB6, ECEL1, ME1, ZNF766, ALCAM, NEDD4, TGM5, GOLGA8R, MMP24OS, YARS1, PEA15, G0S2, ISYNA1, RFLNB, GP1BA, B4GALT1, MTHFD2, RNF216, ADAMTSL5, EFR3B, PCED1B, FHIP2A, KIF13A, MARS1, CDKN2D, PLEKHG4B, FBXO32, GGTLC2, ARHGEF37, CHD5, TRIM68, LRRC8E, CCNI, GJB2, BACH1, CLDN1, LIX1, ABI3BP, SLC60A1, BACH2, PTK6, PHYH, RAB5A, STK3, INHBE, C8B, TF, GCSAM, DSC2, NUPR1, GARS1, CYP46A1, TMEM64, ASPNAT, AARS1, IFITM1, PCYT2, ZFAND3, OSMR, CASKIN2, GGNBP2, ABCG4, TRIB3, SH3TC1, KLK13, CES3, LRRC8D, SLC26A6, BCL2L14, POU5F1, MYORG, KLK8, LSM10, PID1, HSPA12A, ANK2, KLF11, ERP27, IL33R, H2BC4, CEBPB, LIG1, CEACAM6, UNC93A, SERPINB4, CHRNE, EAPP, PLAG1, TGM7, HSD17B14, NFE2, CCNA1, LPL, SPTSSB, L3MBTL3, GMEB2, CYP1A2, PLAGL2, PPARGC1A, POLR2J, RLN1, FBXL2, FEZ1, CBS, C6orf15, WASL, TFEB, PLAAT5, EEF1AKMT3, ITPRIP, ADPRM, SLC7A11, PRSS8, S100P, ANGPTL2, EFEMP2, TUBB4B, ZNF423, KIF21B, FBXO6, LRRC2, SEC14L1, H2BC26, H2BC18, VEGFC, PCK2, ZNF671, LTBP2, ZNF816, IFITM3, TAF1B, PSAT1, PELI2, LYRM1, TUBE1, UPK3BL2, LYPLAL1, ZDHHC16, H4C5, ZFAND5, SPARC, SLC9A1, PPA1, CRACR2A, C1orf202, PNPLA3, SCAMP5, FICD, SNTA1, KLHL24, CHST4, VSIG2, SH3BP5, MRPL36, PRNP, LDLRAD3, MYO9B, ARSK, MXD1, C1R, RNF19A, NCF2, RPE65, MAGED4, MSLN, FBN2, SYTL4, ZXDA, TP53BP2, RASSF6, PTGER4, HIF3A, PRDM1, CDH17, SEMA4B, RNF41, HKDC1, CD14, B3GNT4, GRPEL2, MAGED4B, ERN1, GIN1, LDB3, IGFBP5, SVIP, FAM163A, FEM1C, ETV1, RELB, RAB3IL1, SKP2, STAT4, ZNF281, FUT1, SLC3A2, GPT2, P2RY6, ZNF488, ADGRF1, AIRIM, TMEM123, BLACAT1, RPIA, ALPL, CR1, NFX1, PRSS27, LMTK1, ZBTB12, GBP5, SLC6A9, TBC1D26, BRCA2, TRPV6, FGF2, TP53RK, MYCL, GDF7, LMO4, ATP1A2, RHOBTB3, RGN, PGM5, EIF3J, RTN4R, RBMS3, ELMOD1, NDST3, PHGDH, CYRIA, ZSCAN10, SIAH1, ANKRD24, CIMIP2A, STEAP2, RBAK, RASL12, DCLK1, KIF12, LETMD1, UBASH3A, MLPH, LRFN5, CFAP99, BID, DCTD, GJA4, CCDC160, PER2, IMPACT, SLC17A8, PRR5-ARHGAP8, DYM, SLC38A1, LCMT2, GPR62, RARRES1, GPAT3, LRIG2, KCNK5, SPAG11A, SFTPB, SLC7A5, NUDT14, PTPRD, CSPG5, MYEOV, PLEK2, VPS11, STARD13, MMAA, HCAR2, SLC1A4, ZACN, PVRIG, NDUFAF8, PTGS1, TEX22, SH3BP2, PRKCA, OAS3, IL13RA2, PKP1, GBP2, HEATR5B, CBLB, PRSS23, ELOVL6, GADD45A, P2RY11, CAVIN2, HERPUD1, BLTP3A, PSPH, SGPL1, CEP192, GPC6, TIGD2, FZD4, TASP1, GJB6, TMEM200A, SFTPD, EPHX1, RIN3, FMNL3, HINT3, STK24, DDX21, SEPSECS, GSTT2B, BCAT1, POFUT1, SLC7A1, TSTD2, HES4, MFSD6L, TEF, SPATA22, ASS1, FANCM, TGIF2, TARS1, TMEM167B, PLEKHB1, NXPH4, UBAP1, BEX2, ZNF467, RABEPK, CA2, NAMPT, TXNIP, EIF4EBP3, PGP, CHI3L1, MED31, PIK3AP1, TNNI3, ABCC3, CENPI, CPXM1, ZNF146, MBNL2, NFASC, VAV2, FBP1, SOX4, CD300A, TXNDC12, SNX11, GDF15, FXYD4, MGAT4A, ARL14EP, IDH1, FBXO42, LAMA1, ZBED3, BCAS3, P2RX7, ALPP, STC2, SAMD4A, ENTPD3, PYCR1, ZFP14, CEBPG, TNFSF15, TTC39B, TNXB, PRSS2, ZSWIM4, LEPR, FAM20C, PROSER1, ZNF134, MS4A8, ARG2, MEGF6, POLR3B, MSMO1, CDH23, EPHB6, IGFBPL1, MRPS18B, LENG1, SRGAP3, CTAG2, GIMAP1, UTP15, IQCN, SESN2, ZNF383, GPX8, APBA2, WFDC8, KRT38, TAGLN3, INPP5B, SGPP1, TES, NFYC, PTX3, ATAD3C, SIRAL2, TMCO5A, S1PR5, RBM24, GNA15, UGT2B7, FHL1, MED12L, GPR3, COL6A2, JADE2, HSPA1B, SELENOW, CACNA1F, COL13A1, PWP1, DHRSX, VEGFA, BRIP1, BICDL1, FANCG, JMY, PHC2, DPYSL3, AP2A2, ULBP1, PPM1M, SH2D4A, SLC7A8, ZNF254, VWA5B1, COPZ2, PDE4A, PIK3IP1, ARMH4, KCNJ2, CCDC71L, RORC, CASP1, SRGAP2, KLHL5, ARPC5L, MPC1L, WARS1, IARS1, ST8SIA2, TMEM52, KLHDC7B, APPL2, HPSE, EVA1A, TAF15, LZTS1, GMNN, ANKRD53, RSL1D1, PDE7B, TMEM80, FOXQ1, RAPGEFL1, ITPRIPL2, RSPH10B2, TMEM176B, RHBDL1, GSTT2, TMEM79, PLEKHH1, PRRT1, MTHFD1L, BTF3L4, ARSH, FBH1, GPSM1, CPAMD8, ZKSCAN2, CORO2B, PEX5L, TXNRD1, SERPINA11, ALDH1L2, SPNS2, CARD9, CISH, NFXL1, MAK16, C17orf58, GNE, MICB, ABCA1, TNFRSF13C, CBX4, RDH10, ELFN2, MAB21L3, SPG7, ATP2C2, TFPI, C1S, CAMP, NDN, TMEM140, SLC16A12, GPNMB, SH3RF1, KLHL41, ZNF416, POLA2, ST3GAL1, CASK, CARS1, ARHGEF2, CD44, SLC60A2, SPMIP4, ZNF543, IL4R, FBLIM1, CHST15, SLC38A5, LOXL2, PPP1R3D, POLR1H, ANLN, TMEM37, TP53I11, ZNF501, STYXL2, FES, IRF8, FAM107B, PPP1R14C, PROM1, CYS1, LAPTM5, SYNGR3, USP47, MMP17, ALOX5, MKRN2, COX17, AP3S2, ZNF79, NCCRP1, UFSP2, RCAN1, PIGR, ZNF475, LCN2, LOX, CCR9, PCDH18, TDRD9, MIA2, PENK, CEP97, GTF3C3, MB21D2, PATZ1, ADAMTSL3, SOX15, KCNE4, REV3L, TULP2, JMJD6, DMGDH, MIDEAS, SELPLG, CCPG1, LRIG3, AKNA, TUBB1, SDE2, TSKU, DAPK1, DDR2, RGCC, COX19, SECTM1, RAB6B, DCHS2, NR1D2, SRSF8, CFB, TRIM13, PZP, HSPA9, KIF24, CYLD, TMEM182, KCTD15, SNTB1, ZNF778, KCNJ13, SCNN1B, ATRIP, HSPA2, PC, SELENOO, TOX2, GPC1, LRATD2, RNF144B, TMEM176A, ADO, CSF1, PSMA5, ZC3H7B, COL1A2, NIBAN1, SLC38A2, FAM167A, GMEB1, FASN, GNB4, C1orf216, SEMA4C, R3HDM2, TMEM106C, CEMIP, TWF2, STK32A, ID3, CALB1, CAB39L, PRICKLE1, RELT, PARP3, TEDC1, SLF1, CCN1, NT5DC2, LPGAT1, LGI2, SLC2A10, FUT8, TMC5, SRXN1, NEBL, CCDC188, KCNK15, SOX6, SDCBP2, APCDD1L, SLC5A5, GSTM2, EML4, HOXB2, EIF3C, TCEA1, CEP78, HMGCS1, PRSS1, LONP1, ERCC6L
Column: deaf113_supplementary_data_file_s1.xlsx-PE_vs_CE-P_PCOS_C_Control_B_baseline_E_E2_exposure_X_EPCX_exposure

Genes (990): ETS2, MICB, ATRIP, POPDC1, FICD, MLPH, EAF1, CTAG2, TCF12, SELENOO, TNFSF15, GPT2, ETHE1, MRPS18B, SRGAP2, ISYNA1, FAM107B, C8B, PTGER4, GNA15, SYNDIG1L, KLF5, ASS1, BACH2, JADE2, BTF3L4, ARG2, PLAGL2, STK3, PCDHGB7, GBP2, CALCOCO2, FBLIM1, ABCG1, S1PR5, CACNA1F, ABRAXAS2, STARD13, SLC9A1, SCAMP5, ENTPD3, ADRA2A, GADD45A, EIF3C, RAB5A, PHYH, IDH1, OAS3, LAMA4, PYCR1, FXYD4, KLK8, PCK2, TSPAN10, UBASH3A, TRIB3, SLC60A2, LMO4, LRATD2, COX17, THAP2, UNC93A, LZTS1, NTN3, MEGF6, SUPV3L1, ARL14EP, GPR62, TUBB1, SLC34A2, TMEM80, CRTC3, MED12L, ZNF671, ATAD3C, MAGED4, MYEOV, LGI2, COPZ2, UTP15, PDZK1IP1, EIF2S2, EPB41L4A, KLHL24, MFSD6L, DDX21, PROM1, ZNF383, ARSH, USP47, MAST3, RGCC, RORC, RAB32, SLC7A1, B4GALT1, TCEA1, TMEM176A, PCNX4, PEX5L, ZNF488, PIK3AP1, HPSE, PRMT2, DDIT3, PWP1, PTX3, FBXO28, PDPR, LOC102724197, CAPG, CBLL1, NT5DC2, H4C5, KCTD12, LIG1, IL33R, ZNF79, CACNA2D3, LOX, FAM163A, TBC1D26, BMF, RASL10B, TNFRSF13C, DPYSL3, SPC24, HFE, APOB, TFEB, SH3RF1, CAB39L, TGM5, TTC22, DDR2, CARD9, CFAP99, CRYL1, GTF3C3, FBXO6, EIF2S3, ANLN, KIF12, HS3ST1, FAM20C, H2BC21, CORO2B, RUSC2, BLTP3A, FBN2, SIRAL2, TP53RK, JMY, ELFN2, TBL1XR1, SLC16A13, LPIN2, NCCRP1, SEPSECS, ZNF766, PTK6, CBLB, SERPINB4, LRRC3B, CES3, PHACTR1, MS4A8, MSMO1, PGM5, ZNF816, PLEKHO1, HMGCS1, ALPP, PSTK, ALPG, PROS1, GLCE, PLEKHG4, ANKRD13D, ZNF219, MACROD2, SLC17A8, POLR1H, DYDC2, SPG7, RFXANK, NEBL, LRR1, MYO9B, CHD5, DAPK1, TMEM79, ZNF543, CDC42SE2, ARMH4, SFN, DSC2, LONP1, TIMM21, SEMA4C, IQCN, NIBAN1, CRACR2A, GPR3, SMN1, DPP4, ADGRA2, ADGRF1, PRNP, MAGED4B, CYP46A1, PLIN5, LAMP3, FZD4, KLHL5, PPP1R3B, IRAK2, ITPRIP, CCN1, CPE, AARS1, GHRL, HSD17B14, GCC1, JMJD6, PPP1R14C, NFXL1, BLVRB, MBNL2, TRPV6, ECEL1, NFASC, CDH23, MIDEAS, LMTK1, TXNRD1, GRPEL2, LBH, MEX3C, LPL, GDF7, ALOX5, PRKAR1B, TNXB, FBP1, CD300A, GP1BA, IDI1, ABCG4, ARHGEF2, AKNA, STKLD1, NICOL1, ZNF416, GSTT2B, ZBED3, TGM7, ZNF420, ZFAND3, GSTT2, LRRC8D, BLACAT1, SLFN5, PTPN21, TMEM167B, CLIC4, P2RX7, KIAA2012, COL13A1, ANGPTL2, VPS11, PRMT2IP, KLHL41, GPC6, ARHGAP28, DUSP12, MSLN, COQ8A, GPNMB, FASN, C17orf107, PNPLA3, PCDHGB4, NUDT14, TAGLN3, HEY2, PCDH18, SFTPB, GJA4, RAC3, PLEKHG1, ATF5, ALDH2, RPS6KA2, ARSK, ENO4, ZNF146, B3GNT4, SEMA3E, PASK, TMCO5A, ST6GAL1, LOXL2, NFE2L2, EFR3B, CD55, GGTLC2, CYP1A2, CR1, RBP5, NSDHL, ZKSCAN2, CDKAL1, KLF6, LRRC8E, MOV10L1, ZFAND5, LSM10, ZNF501, ZNF281, SMOX, MICAL3, SVIP, FBF1, TLCD2, PARP3, RBM24, FOSL2, TES, IFITM3, HSPA9, PRKCA, ANKHD1-EIF4EBP3, ZNF254, GFPT1, HES4, SNRK, TP53I11, PATZ1, NDN, IL4R, RIN3, NDUFAF8, P2RY11, PMS2, CCNA1, PLEKHB1, FSD2, CLCA4, CSF1, FUT8, APBA2, PLEKHH1, MVK, KIF13A, TLE2, PID1, VAV2, SH3BGR, SMKR1, RSL1D1, B3GALNT1, SLC16A12, CTH, HNF1B, SFTPD, ANKRD24, MAEA, ADD2, SLC7A8, STAT4, SLC6A9, CYRIA, GJB6, DHRSX, MAP2K6, AGPAT5, SOX6, TMEM52, ARPC5L, ZNF467, CFAP141, NFE2, TFPI, LRIG3, HSPA13, CENPI, SLC38A5, PTGS1, APLP1, MRPL36, KRT15, ATF4, LTF, IARS1, SDE2, SDCBP2, SLC38A2, PKP1, NFYC, COXFA4L2, SH2D4A, PCYT2, ARHGEF37, CD109, ZNF778, COG5, NFX1, KRT38, TNC, UFSP2, EVA1A, ALKBH8, AREG, MYCL, ADAMTSL3, FAM117B, ABCA1, SELPLG, SLC38A1, TRIOBP, RHBDL1, PDE3A, PSPH, PPP1R3D, TASP1, LCMT2, CDKN2D, AJUBA, H4C14, DOC2B, ABI3BP, S100P, RARRES1, COL6A2, WDHD1, MAB21L3, PLAG1, ANKRD53, BRIP1, SRSF8, RELT, PHGDH, EIF4H, CEMIP, BST1, RSPH10B2, PDE4A, RGN, BICDL1, ASPNAT, ERO1B, CHAC1, POLR3C, KIF24, VEGFA, PPM1M, TP53BP2, SLC11A2, HCAR2, TMPRSS13, CHST15, BCL7B, IFIT5, XPOT, ALCAM, CDH17, TEX22, GDF15, RBMS3, KCNJ5, LIPE, CSNK1A1, RABEPK, CBX4, H2AC8, CISH, HKDC1, TUBB4B, H2BC26, TWF2, C4BPB, FANCB, CD14, RAB3IL1, VWA5B1, KLK14, KCNJ2, CAVIN2, NAMPT, ELOVL6, WASL, LEPR, PITPNC1, IMPACT, ALDH1L2, GASK1B, GHR, ZNF134, P2RX4, RHOBTB3, H1-0, GBP5, ST3GAL1, GPM6A, EEF1AKMT3, EAPP, PNMA6A, STK24, TTC39B, SLC60A1, SMIM29, FLAD1, INHBE, SLC5A5, SPMIP4, UCHL1, ZACN, LYRM1, MXI1, PIK3IP1, OCA2, PPP1R3C, SPAG11A, PROSER1, CYREN, FMNL3, BCAS3, TEDC1, SCNN1B, APPL2, NRP2, RNF19A, PPA1, HSPA8, WFDC8, COL1A2, TMEM123, RNPEP, GCSAM, SH3BP5, PHC2, SPATA22, R3HDM2, PELI2, ITPRIPL2, PC, KMT5B, TDRD9, ST8SIA2, PSMA5, FUT1, PRSS8, TUBE1, ERN1, IFRD1, CHI3L1, RDH10, CEACAM6, FANCG, MB21D2, SKP2, NCF2, REV3L, RCN1, GGNBP2, LRRC2, PDE7B, SLC37A2, FANCM, JAM3, ABCB8, SLC35F6, RAB6A, CPAMD8, FBLN5, TAF15, DDIT4, HIF1A, PYGO1, HEATR5B, ZBTB24, LRFN5, ALKBH2, LAMA1, VNN2, TNFRSF11B, BDH1, PGP, TSLP, RPS6KA6, RPE65, POLA2, AP2A2, CCNI, LARP6, CPXM1, ADPRM, PCBP2, POLR2J, MTHFD1L, OSGIN1, SLC7A2, SYTL4, GSTM2, TPD52, OSMR, ERVMER34-1, RBM14, INCENP, TARS1, GOLGA5, SH3TC1, LDLRAD3, PRSS23, TOX2, ADORA2B, RAB6B, POU6F1, CCPG1, CCDC188, PRSS33, IL13RA2, BEX2, MYORG, CAPN13, KLK13, ALKAL2, CHRNE, CAMP, PCED1B, CDKN1B, ADO, TSTD2, STC2, ZC3H7B, C16orf86, BEX1, KCNK15, LYPLAL1, HOXB2, MGAT4A, WDR18, NXPH4, CARS1, STEAP2, C1R, ERP27, XKR4, SGPL1, SLC7A11, SNTB1, ID3, KCTD15, NEDD4, TAF1B, KCNE4, ZNF773, IFITM2, NFIL3, CD44, TMTC1, STK32A, INPP5B, BCL2L14, SAMD4A, PRX, COX19, SPNS2, GNB4, PEA15, SOD2, RTN4R, GIMAP1, CNOT2, TIGD2, PDE4B, PLEKHF1, ABCC3, SESN2, PRICKLE1, MXD1, LAPTM5, GUCY1B1, SLC1A5, SERTAD2, TMEM200A, MAK16, SH3BP2, GMEB2, ID1, RFLNB, TP53, GSTM4, CDC42EP1, BID, INSIG1, IGFBP5, PLEKHG4B, IST1, TTLL6, TNNI3, ZXDA, BMP7, HMGA2, CCDC71L, GPX8, CLDN1, RASGEF1A, LONRF3, THRA, DCBLD2, TBC1D7, CA2, TMCC3, FEZ1, HSPA2, RBAK, ATP2C2, BRCA2, HINT3, IFITM1, P2RY6, LARS1, IL20RB, KCNJ13, PZP, CCDC160, SLC1A4, LENG1, DCHS2, WARS1, FBXW4, FHIP2A, NR1D2, TFF3, GMEB1, BCAT1, GPC1, PENK, SET, CEBPB, ROBO3, POFUT1, MKRN2, CAMK2B, EIF4EBP1, H2BC18, TF, GPAT3, GZF1, GPR55, HSPA12A, DESI1, HIF3A, ZSWIM4, DEPTOR, TTC38, TMC5, PLEK2, APAF1, SLC26A6, LETMD1, RASL12, ADAMTSL5, EIF3J, RCAN1, SLC29A2, UGT2B7, RAPGEFL1, SLC3A2, ZNF215, GOLGA8R, RPIA, GPSM1, SLC36A1, SOX15, CCDC198, FHL1, ERCC6L, RBCK1, GMNN, PSAT1, ZDHHC16, DCLK1, RNF144B, ZSCAN10, FBXL2, RELB, ATP6V1B2, KLF2, TMEM268, EPHB6, TMEM182, TINCR, PRIMA1, G0S2, SULF2, TMEM106C, CTNND2, VSIG2, PVRIG, FAM167A, LDB3, PPARGC1A, KIF21B, FBXL17, TXNIP, APCDD1L, PRRT1, ACVR2A, PTPRB, HSCB, ME1, RHBDD1, USH1C, TMEM40, EIF1, PIGR, MTHFD2, CBS, PRR18, TRIM13, PRR5-ARHGAP8, SNX11, SYNGR3, SLC7A5, ELMOD1, H1-2, GDPD3, DGKH, POLR3B, ZNF331, GJB2, C6orf15, SRGAP3, SEMA3F, SRXN1, MIA2, PRSS1, LTBP2, EPAS1, TEP1, IGFBPL1, NDST3, LRIG2, ZNF566, CCR9, RLN1, EPHX1, TMEM140, PRDM1, SPARC, CEP78, RASSF6, PTP4A2, TXNDC12, CALB1, PLAAT5, FES, NUPR1, BACH1, CEP192, CNKSR2, GIN1, FIS1, C8orf33, MMP24OS, CEBPG, PRSS27, ABCC10, MED31, RNF41, TGIF2, HRAS, TMEM176B, CASKIN2, HMCN1, FEM1C, CFB, ULBP1, TSKU, PSG9, TEF, PRMT3, MORN4, PTPRD, CYLD, CASK, PLD6, GNE, MVD, EPRS1, SNTA1, TMEM37, ETV1, SHMT2, SOX4, SECTM1, CSPG5, L3MBTL3, FBH1, KCNK5, FBXO42, MMP17, SIAH1, LPGAT1, CMAS, PTER, AIRIM, ZNF740, LRRC45, HERPUD1, GINS1, PRSS2, C1orf216, RNF216, EMCN, SLC7A9, AMIGO2, GBP4, KDM4A, REEP1, UBAP1, SELENOW, KLHDC7B, HSPA1B, VEGFC, C1S, ANK2, MED19, TMEM64, ALPL, HSPA1A, SEMA4B, MPC1L, NCALD, ZBTB12, LIX1, CASP1, C17orf58, GDPD1, TRIM68, TULP2, FBXO32, ZNF157, CNBP, SLC26A7, TBC1D16, SERPINA11, ZFP14, CYS1, DCTD, DMGDH, CYP24A1, CCN2, SGCD, ZNF423, PER2, GRIP1, IRF8, LURAP1L, DYM, SLF1, EML4, AP3S2, FGF2, EFEMP2, MMAA, CEP97, AVPI1, TRIM17, ZNF319, SPTSSB, EIF4EBP3, SEC14L1, FOXQ1, YARS1, SGPP1, ROR1, ZBTB6, LCN2, ATP1A2, SLC2A10, APOL6, KLF11, POU5F1, CHST4, HOXC4, CIMIP2A
Column: deaf113_supplementary_data_file_s1.xlsx-PE_vs_CE-Unnamed_6

Paper: PMC12314152 (part 1 of 2)
